Paper: PMC3482267
Gene lists read by software from the paper's tables and supplementary files (Rummagene). Names were converted to human gene symbols, whatever the organism studied; row order is not kept.

Column: v1.xml-Table_1-LQTS_Type
Genes (10): AKAP9 ANK2 CACNA1C CAV3 KCNE2 KCNH2 KCNQ1 SCN4B SCN5A SNTA1

Column: v1.xml-Table_1-Gene
Genes (12): AKAP9 ANK2 CACNA1C CAV3 KCNE1 KCNE2 KCNH2 KCNJ2 KCNQ1 SCN4B SCN5A SNTA1
